Paper: PMC11414276
Gene lists read by software from the paper's tables and supplementary files (Rummagene). Names were converted to human gene symbols, whatever the organism studied; row order is not kept.

Column: mmc1.docx-5-Gene; mmc1.docx-6-Gene; mmc1.docx-7-Gene; mmc1.docx-8-Gene; mmc1.docx-9-Gene; and 1 more
Genes (85): REPS2, EDEM3, PLPP5, PLAAT4, IFITM3, RIC8B, RAB27B, SHISA5, ASAH1, VPS50, ALCAM, AMACR, IFITM1, DHRS7, AGR2, BBS4, KCNK3, POLB, HLA-B, LGALS1, HLA-A, CRISP3, SPOCK1, LBH, CNKSR3, PIGH, PI15, PRSS23, PLEKHH1, EEF1A1, LSM8, RHOU, PABPC1, ABHD2, ING1, PPFIA2, NPC2, PLD3, RASD1, TUBB2A, LGALS3, ABCC4, CSTF2, CCNG2, NPNT, UQCRB, KLK12, HLA-DPB1, TRIB1, A2M, C1QB, FAM135A, PSCA, PDE4B, SYT1, TRPM4, RFX3, MT1X, STEAP2, SESN3, TSPAN8, HSP90AA1, TFF3, PSME2, NPY, ANKRD37, STEAP1, FABP5, CST3, AUH, AEBP1, HLA-C, CD74, CBX4, S100A6, CTSH, NOX1, JUN, NUDT4, TAGLN, ACTG2, ALDH1A3, HLA-E, ODC1, C1QA

Column: mmc1.docx-11-Gene
Genes (30): UQCRB, PPFIA2, PLD3, CST3, MT1X, IFITM3, TUBB2A, PABPC1, CRISP3, BBS4, IFITM1, REPS2, LBH, AEBP1, CNKSR3, C1QB, C1QA, LSM8, KLK12, NPC2, NPY, ALCAM, ALDH1A3, RHOU, TRPM4, SESN3, ACTG2, TFF3, PI15, RAB27B
